Paper: PMC6245804
Source: Rummagene, which extracts columns of genes from supplementary tables. Genes are given as human symbols even where the study used another organism, and not in the table's order.

Column: 13058_2018_1060_MOESM1_ESM.docx-0-Gene
Caption: using SYBR Green was conducted at 65 °C for 2 min, 95 °C for **1**  Figure S1. Progranulin is identified as a major contributor to hypoxic induction of mammosphere formation in breast cancer cell lines. Figure S2. Progranulin induces breast cancer metastases in vivo. Figure S3. The receptor sortilin is a prerequisite for progranulin-induced CSC-like propagation. Figure S4. (Left) GRN expression or (right) SORT1 expression in MCF7 cells with selected functional transcripts. Correlation co-efficient is calculated by Spearman’s correlation and p values are indicated in the figure. Figure S5. The orally bioavailable small molecule AF38469 inhibits GRN domain A-induced CSC-like propagation and disease metastasis in vivo. Table S1. Sequence list for primers used during qPCR analysis. (DOCX 24130 kb)
Genes (13): CCNA2, CCNE2, CD24, ESR1, GRN, KRT18, MKI67, NANOG, PCNA, POU5F1, SORT1, SOX2, VIM
